Source: Rummagene, which extracts columns of genes from supplementary tables. Genes are given as human symbols even where the study used another organism, and not in the table's order.

Genes (5): APP, MMP14, ITGB1, TP53, SPARC
Column: pone.0140888.s004.xls-工作表1-S1_Table_Primer_sequence_for_Real-Time_PCR
Caption: an internal β-actin control. The primer sequences used for real-time PCR are provided in **S1 Table**  Primer sequences used for Real-Time PCR.(XLS)  Click here for additional data file

Genes (962): FGF2, CDKL1, SMURF1, SFN, BDNF, UBD, CTSB, APOE, CCL7, PLAGL1, PRKG1, AMOT, RNF111, CRKL, ISL1, CAPN1, YBX1, TPI1, RPAP3, KDM2A, SMARCD3, RARA, GGA1, STRN, AREG, HTRA1, CTCF, FRS2, PLEK, ATF7IP, PTK2B, YWHAQ, PPP2R2A, TRAF6, HSP90AA1, GSC, CDC20, PAK6, COL4A1, ITGB6, MMP15, TGIF2, CTSL, TP73, FGFR1, DDR1, IRS4, IFNGR1, TGFBRAP1, IRS1, SPOCK3, HRG, POMC, MPL, E4F1, ZEB1, MAPKBP1, PAPPA, MDK, MYOC, PPP6C, F3, CCND1, VWF, RASL12, BCAR1, TOP3B, SAP130, NR0B2, MYO3A, CTSD, RECK, MAP3K4, LPA, CFDP1, ARHGAP15, RNF130, INS, DDX54, MED24, F10, MAP2K4, CANX, TRIM59, TGM2, LCN2, PAEP, CRK, SRC, INSR, UBE3A, CCNB1, FKBP1A, PPP2R5A, PRKCB, SNCG, F2R, BCL2, PIK3CG, DUSP1, PSMC3, SREBF2, CCNG1, IFNAR1, UBE2I, PRPF4, CDC7, PPARGC1B, ARHGAP1, CSF2RB, FOXO3, JAK2, ITGB1, NPPA, TPM3, PRKACA, RTKN, TMPRSS6, CEP126, SDC2, RUNX2, F2, PTGES3, COL4A4, PAK1, FLNA, STUB1, CCL8, HAPLN1, C4BPA, ARL8B, FNTA, ELK1, PDGFRB, PDGFRA, SERTAD1, PLCG1, MAPK14, SPIB, LGALS3BP, THBS2, RASD2, CAV1, CAT, FBLN1, MYC, LOX, CUEDC2, ST6GALNAC2, MAGI2, RBM23, RAB5A, RPS7, UBB, TGFB1I1, OCLN, PEX19, TUBA1B, PHB2, SIGLEC7, CDC25B, TSSK1B, LYZ, APBB1, ACTB, ERBIN, CD33, TFE3, BAD, SORBS1, NEK1, MPG, ANAPC5, EIF3I, CDK2, MAPKAPK2, HSP90B1, NEK8, RAB25, ELK3, LILRB4, UNC119, BRCA2, MMP7, MFAP2, GRB2, PPARGC1A, DDR2, CXCL12, WDR13, CDH1, SIGLEC12, CDKN1B, ITGA2, MAP3K7, SKIC8, JAK1, PKD2, LAMA3, FXR2, MTF2, KAT2B, BTBD2, MMP17, SAFB, TTPAL, KISS1, IL37, CDC42EP4, RECQL5, COPS5, PIK3R1, HMGB1, SMAD6, KLRC1, FGF7, ABCF3, IL27RA, DCN, PRKCH, NR2F6, AXL, JUP, CHGA, PLEKHJ1, C4A, CP, RIT1, CALM1, MMS19, C3, TRB, HSF4, TIMP4, NOTCH1, MAPK9, MCM10, CTNNB1, IKBKB, DNAJC7, SERPINC1, DAB1, STAT5A, GTF2B, ZDHHC4, SERPING1, NEK6, GNB3, ZBTB16, PAM, ECM1, PPP3CC, SDC3, CXCR4, NR2C1, CEBPB, NCOA1, PLAT, GAB3, CD93, TBP, EEF1B2, MDM2, TCF20, NCOA7, SPRY2, PIAS3, CALM2, SRY, JDP2, PTK2, STX8, SPOCK1, RUNX3, TGFBI, HRAS, VASN, PSMD11, HSF1, POU4F2, GADD45G, RAN, NEFL, THRB, PRMT1, BACE1, TNFRSF1A, CMA1, COL7A1, UBR5, PCOLCE, SLC30A9, MMP25, MS4A2, RPS6KA1, USP45, PPP2CA, PELP1, F2RL1, TFPI, TTR, MMP14, RBX1, LEPR, GAB2, RPS27A, NKIRAS1, COL4A6, EGR1, TRAP1, KRT2, CDH5, PPP2R1A, POR, STAT1, PILRA, PAX8, VTA1, IL1B, MTCH2, RELA, AGTR1, SH3BP5, RBFOX2, SF3B2, LTBP1, SNTG1, ATAD2, GRIN2B, ZNF398, HNF4A, CDK17, SMAD4, SAFB2, ZEB2, MCM3AP, ZNF329, DCAF6, CD82, UBE2A, KIF1A, IGF2, MMP16, VDR, CITED1, CCL3, SERPINA3, BRCA1, SIRPA, CDC45, LTBP4, STYXL1, LEF1, MET, NGF, COL18A1, HIVEP1, CCL2, CXCL2, WWOX, F9, RAB38, ACVR1, SMAD9, TOB1, DCAF12, MKNK2, ITGAV, COL1A2, MPZL1, MAPK8IP1, PRNP, ITK, ARHGEF7, TLN1, REL, HSPA4, LTBP3, KRT8, NFKB1, MMP8, GTF2H1, ZFYVE9, ATXN1, SF3A1, VSIR, MAGEA11, RET, FCN1, ATOX1, FOXO4, DUSP7, LDB1, EID2, PSMC5, ZMYM2, BCAN, SMAD7, PRDM2, CDC25A, RAB34, PTPN1, RNF146, PIK3R3, THBS1, ITGA5, CD63, ELANE, PAX2, ACVRL1, GNAI1, ADAM17, GSK3B, TGFB2, ANAPC10, FHL2, CTNNA1, MCM5, P4HB, YWHAG, EPHB2, CSNK2A1, CSNK2B, RANBP9, APEX2, FBXL6, SMARCE1, CDK4, ITGB1BP1, FOXH1, CPB2, PDGFB, POU4F1, CHUK, PZP, TBPL1, SP1, BDKRB2, ACTN4, NRIP1, CDCP1, MVP, GTF2IRD1, RNF5, SVEP1, CCL20, PRKAR2A, MCM2, F8, SIT1, LRP2, SQSTM1, VEPH1, DLG4, WRN, TNFRSF14, ITGB8, MAPK3, NR1H4, CXXC5, BMP3, LAIR1, SIAH1, ATF2, PPARG, UBQLN4, XBP1, MEN1, CYP11A1, SMURF2, BCL2L1, SOS1, GULP1, RRAS2, GLI3, ESR2, SERPINF2, COL5A3, NOS1AP, YWHAH, SERPINA1, AKT1, CXCL5, BSG, ERBB2, BMP1, BAG1, FOXG1, KCNK18, TRIM24, NR2F1, CCDC183, ZNF410, IGF1R, APP, CDKN2AIP, USF1, OSR1, KLHL35, CCL21, BTLA, ANK3, STAT3, RNF14, PPM1A, CDC6, CEACAM1, MAP2K7, FLII, NR0B1, PRMT2, FBLN2, CLASRP, NF2, KLK3, LRPAP1, DAB2, EFEMP1, TRRAP, CREBBP, MDM4, RAB13, ARL4D, C7, RAB6B, SIGLEC11, CDC27, SH3GL2, TMED1, RPLP0, SNX6, CHD9, CDK6, PILRB, DYNLT4, CAMK2G, AMHR2, MAPK1, CTLA4, AKT3, NFYC, WNT3A, NELFB, DACH1, MAX, GMEB1, CTSG, HEXIM1, CCN2, PDZD2, DVL1, ANKRD12, EZR, LCK, NUP153, NAT8, ORM1, TRIM28, IRS2, LOXL1, DES, VTN, PLAUR, SELE, ZNF227, APBA2, CCL13, AHNAK, PRLR, RHOG, CTAG1B, TGFBR3, IL6ST, RGS3, NID1, HID1, SELPLG, FLT1, EBI3, LIPC, MED1, RFX4, DAPK2, PRDM4, TLE1, ACAN, PRPF6, ANXA2, SOCS3, APLP1, PRKCA, YWHAB, GNA13, AKAP13, SERPINI1, ENO1, FYN, GRIN2D, ZFP91, BGN, CUL4B, NTRK1, DUSP16, NAA38, BMPR1B, CARF, CDK1, SMAD1, VWA1, SPARC, SKI, SLC4A1, ITGB3BP, REXO4, GTPBP1, BTRC, F12, FOS, E2F1, PXN, XIAP, SAT2, KIT, RXRA, KPNB1, PEX6, RAB33B, HMGA2, NOTCH4, DUSP22, MYOD1, MAP3K2, PRTN3, COL4A2, SOD3, YWHAE, FANCL, HSP90AB1, TRIP4, HEY1, EIF2AK4, KIR2DL5A, PRELP, PRPF40A, COL6A3, TTC1, PIAS1, AKT2, BCL2L11, LRIF1, SMAD2, ACP5, FBXL12, TDG, EPHA2, JUND, FKBP5, MAPKAPK5, CSNK2A2, CD36, VCL, NOS1, ASS1, TNNT1, LGALS3, RHPN2, FOXO1, CCNH, GRN, JUNB, CDC5L, PAG1, CD4, STRAP, TUBB, PTPN6, RABEP1, TXN, HEYL, WDR33, HLA-DRA, KDR, CDKN2C, SKIL, STAT5B, ATP5F1B, CDK8, SNW1, SOCS6, PLAG1, DPT, SLAMF6, MFAP5, AR, ATN1, GMNN, SNX17, ECH1, IGFBP3, CTNNBL1, LTF, PIAS4, TREML1, JPH3, ESRRA, MAPK8IP3, RNF4, KNG1, BTC, CXCL10, YWHAZ, SERPINB6, ARNT, BMF, COL13A1, MAG, OXSR1, JKAMP, FKBP10, TTC27, PLA2G2A, TSSK4, JUN, RRH, KLK2, SP3, DUSP4, CCL5, E2F5, MMP26, BCR, CSNK1A1, HIF1A, COL2A1, ELP1, PDLIM7, RGS7, MYO5B, NUP214, ITGA3, EPOR, KLHL1, PIK3R2, COPS2, POLR2D, CD74, APOA1, CTSS, LMNA, EEF2K, TAF10, RBM39, AP2B1, SGTA, AXIN2, RUVBL1, UBE2Z, EP300, RAP2A, ATF3, DDX5, UBE2E3, ALB, ENC1, INPP5D, S100A10, PDGFA, TNR, A2M, NUP37, STK35, PLK4, NEDD9, CBL, BLVRB, NCOA2, PARD6A, SPTBN1, HMGB2, NID2, RLIM, RBL1, TIE1, ARHGEF15, CCNB2, XRCC6, SREBF1, CALM3, CXCL8, FURIN, EPB41, LRP1B, GSPT1, RHEBL1, MPIG6B, SYNJ2BP, KRT18, SELP, MAPK8IP2, KRT10, KAT5, FBXO34, PREX2, EDNRB, DNTTIP2, MBD1, FBXW5, TFPI2, CSF3R, SLAMF1, GAB1, CUL5, PPP1R9B, ARPC3, ITGA4, ZBTB17, RASSF1, SERPINB13, SPINK1, XCL1, MTA1, VIM, GFI1B, MEP1A, MAP1B, CLDN1, MSN, NR3C1, EPAS1, ADAMTS1, CALR, DUT, RPS6KA3, PCDH1, THRA, UBXN1, BMP2, RDX, GHR, KDM5A, PRKD1, AHR, NCOA3, CUL1, CHN1, E2F4, LAMA1, TP53, GNB2, SMARCA2, EGFR, RHEB, ENG, ASH2L, LIMS1, NMT1, PLK1, WEE1, ITGA9, HTT, CCNT1, PLEKHB1, PML, PDZD11, GIPC1, COL4A5, CCDC90B, FN1, NCOR2, HGS, CXCL1, TNFSF11, HNRNPU, SCN3A, ADAMTS5, APOH, GADD45B, SAMD8, IL4R, MECOM, CDK7, CLU, PNRC2, CCKBR, RGS19, COL4A3, KLF9, CDKN1A, PRKDC, PLAU, CLEC3B, PARD3, FMOD, BCAS2, NR2C2, SHC1, RAB3B, TAP1, CDC16, AXIN1, RHOA, UBA52, TBC1D7, LIFR, SKAP2, NTRK2, TEK, FLT4, MNAT1, RARG, PRKAR1B, NOSTRIN, CD44, RHOD, IGFBP5, RHOH, PREB, TRA, EIF4ENIF1, WIPI1, CDK14, KATNB1, FRS3, ETS1, ACTN1, CCNA2, NSD1, MATN2, MED15, BATF3, PRSS2, RPS6KB1, CHN2, FGFBP1, SMARCA4, DUSP10, SNRNP70, HLA-DQA2, NCOA6, NCOR1, ZNF83, CSH2, NUAK2, GRIN1, GSTP1, DAXX, HUWE1, HLA-DMA, POLR1B, LPL, NUCLEOLIN, ORC4, FYRD1, FBN2, SPAG9, POU2F1, NOSIP, AURKB, ZNF8, RHOJ, PECAM1, ARHGEF6
Column: pone.0140888.s005.xls-level-1_candidate_genes-level-1_candidate_genes
Caption: List of candidate disease genes.(XLS)  Click here for additional data file

Paper: PMC4619739
